Gene lists read by software from the paper's tables and supplementary files (Rummagene). Names were converted to human gene symbols, whatever the organism studied; row order is not kept.

Genes (8): C4A C6 C12orf57 C9 C2 C3 C7 C5
Column: 41598_2022_Article_21546.nxml--Code
Caption: Moreover, absorption, distribution, metabolism, excretion, and toxicity (ADMET) analysis have been shown in Table **3**  ADME-T profile of top 10 best hitsGIAC1C2C3C4C5C6C7C8C9C10NL

Genes (634): ITFG1 HNRNPD TOR1AIP2 ATG4A HMGCL ACTR2 GATM MAPK1 STAG2 PDZD11 SNX6 CHCHD7 MRPL20 TMEM59 MYL12B MRPL40 NR2C2 METTL5 TBC1D13 CHST12 GLRX3 PPIL1 ATP13A1 MRPL43 CSNK1A1 TMX1 CCT8 GNPDA1 VPS35 LPAR5 OSTC EFCAB14 ZDHHC17 BECN1 NCAPD2 ANP32A CCT7 TMBIM6 ADSS2 GHITM SMAP1 OSTM1 LRPPRC TOR1A OCIAD1 SUDS3 RAB7A FUBP3 ATP5F1C GPBP1 DERA SKIC3 DYNLL1 DDX23 UGGT1 PSMB2 PSMA5 GPALPP1 SRP72 STT3A SNAPIN GAPVD1 NEK1 PSPC1 DCUN1D1 TRPT1 DDB1 RPP40 MDH1 RAP1GDS1 CAPRIN1 CCT6A WDR77 CFDP1 CUL4B LEO1 SEC23B PPIH SNAP23 GFUS GTF2A1 UBE2K BOLA3 TMEM161B CDK14 RFC5 PANK2 TRMT1L EBNA1BP2 G3BP1 NDUFA8 MRM2 ASCC1 PRKAR1A NUP37 NT5DC1 ERBIN KLHL8 LNX2 RHBDD1 COX5A DNAAF5 SSR1 RALA TBC1D22A SEC62 ATIC ENOPH1 PPP4R3B ATP5PB NEK7 CCPG1 ZC3H4 NUDCD1 AHSA1 IBTK SUMO2 FKBP3 ACTR3 NOA1 CAP1 TMT1A APIP PSMD13 PARP4 NDUFB3 PPID GBE1 HIPK3 ERGIC2 NDUFA12 LACTB2 PRDX4 PRKDC SEPTIN7 LRRC8D DARS1 METAP2 STIP1 MTMR2 UROD GPN3 SDHAF4 APPL1 DMAC2L MRPL18 DCAF10 MRPL51 NFU1 TRAPPC3 SNX3 PTPN11 SLC7A6OS PSMG1 NT5C2 TXNDC15 RNF181 EFTUD2 ABHD10 CISD1 NTAQ1 BANF1 HMGB1 PARP1 DEK MFF IMMT LYPLA1 RBBP4 PAICS PPIA ATP5F1E PARL TCEA1 UBE2A AFG3L2 TIA1 TLR7 PAPSS1 SERINC3 POT1 MRPL35 ACLY RING1 CHMP4A FARSB TMOD3 SKP2 HACD2 MEAF6 VBP1 IPO7 POLR2G NSL1 SPTSSA DTD1 MDP1 ATP5MK SCYL3 ATP6V1D UTP14A IDE RAB10 DCK LYRM7 SEPHS1 CDIPT THOC7 MOCS2 NDUFB1 KHDRBS1 POC5 TTC1 HSPA8 FXN ATMIN PGK1 IER3IP1 GOT2 COPB2 MCEE PSMB3 TMEM43 DNAJC19 LSM14A SCFD1 JADE2 MAML1 ARL6IP5 CAND1 INO80C SUCLG1 DLAT ARNT EBAG9 SSBP1 ZNHIT6 ALDH6A1 PSMD4 SUB1 MBD4 TOP2B HDAC1 TMPO DPF2 SLC4A1AP TSPAN31 GALNT7 BRK1 PCMT1 APEX2 PRDX1 IPO5 JKAMP GNL2 EIF3J CPSF3 RPA2 RNFT1 RRP36 RNF5 MTREX PRPSAP2 PWWP2A BABAM2 DPY30 STX7 APEX1 STXBP3 OPA1 G6PC3 ISOC1 SLC35E1 TWF2 FH ISY1 PARK7 GOLGA5 MRPL30 GLUD1 HOOK3 PNPO ASH2L TXNDC9 ARPC4 CYC1 PPP2R5C COA4 TMCO1 IRF2 MRPS31 SF3A1 SKIC8 UTP14C CNST CIAPIN1 PAK2 TMEM14B PTPN22 NDUFAF1 HADHB PABIR2 COG6 SUGT1 UTP25 MRPL1 ZCCHC17 HTATSF1 LSM5 KPNA4 MOSPD1 INTS8 MRPS6 RPS27L MRPS16 SIMC1 TPRG1L ARF6 ACAT2 ATP5MF RECQL TMEM216 ADSL LPXN GGCT SH3BP5 MTIF2 NUDT5 EPRS1 PIN4 SLAIN2 ARPC5 RALGAPB ECHDC1 PCM1 FRMD8 EXOSC1 TMEM14C ARMC1 HNRNPUL2 VRK1 RBMX2 MCUR1 GTF2H5 HAUS1 DCLRE1C BZW2 SNX14 WWP2 ZC3H13 POLR3K RETREG3 CCT5 TMEM128 EWSR1 SNRPD3 PRPS1 PGM1 ARL6IP6 DCP1B IARS2 NARS2 RPAP3 NOL10 PSEN1 OSBPL9 ACP1 SAMM50 UBL5 AP3M1 SCAF11 MCCC2 ZCRB1 NDUFB4 BCCIP VPS26C ZDHHC6 OSBPL11 SNAP47 HIGD1A PDF SMAD2 TBCE STARD7 UQCR10 ARF3 PACC1 PTER COX5B ETFA ING4 MYCBP MRPL19 HP1BP3 METTL23 SOD1 POLR1D TSNAX ATP5MC3 GLYR1 CMTR2 ACAT1 STAM2 UBE2D2 CEP20 PRKAA1 BAZ1A CHCHD1 TNFAIP8 PSMA7 SON TMEM33 TMBIM4 CRYZ COPS5 PDS5A HPCAL1 NIPSNAP2 EIF5B RBM8A PSMD14 SDHC IAH1 CCDC97 EGLN1 GLS SEC31A API5 KLHL7 SEC11A SET UQCRC2 SSR3 TCF12 COG5 ZFAND4 CDC26 SCOC PTPN2 TMEM209 TSLIG1 CFAP97 PPA2 CLPX IMMP1L BRCC3 PEX3 CCZ1B MAT2B BLZF1 TRUB1 CETN3 MDH2 RTCA PSIP1 LARP4 RRP1B DCPH1 EXOC4 CLTC CCT4 ABRACL MRPL3 GFM1 POLR2D GSR CRLS1 PEPD CCDC25 XRCC5 CNOT6 DDX18 TRIP4 SCP2 MYDGF YY1 DHX29 MED11 DENR OARD1 MAGT1 QRSL1 RASSF3 REEP5 DNAJB12 TRMT112 SLC25A24 MYL6 LMAN2 MTR FAM204A OPN3 SNX5 PRPF19 MRS2 SPCS2 RAB4A SYNCRIP ATF1 HNRNPR NDUFS3 ZBTB24 PSMF1 TMED10 TAX1BP1 GFM2 DDX46 ESD MTMR4 CLK4 TUBGCP3 TMEM106B MRPL21 TARS1 UBA2 UBA3 NBR1 TIPRL NCOA3 SFT2D1 ELAVL1 DDOST CCZ1 UCHL5 TNPO1 LBH PCMTD2 CAB39 ATP6V0E1 TM2D1 MCFD2 LRRC47 RAB6A TXNDC12 SMIM7 VKORC1 CNPY2 SKP1 RNF115 MBD6 FMR1 SLC30A5 PSMD9 STAT1 PYM1 TSEN15 FTO HNRNPA0 TERF2 LONP2 GRSF1 SCYL2 WDR1 PPP3CA PDIA4 DCAF13 COMMD1 OXCT1 CUL4A UBE2L3 SLC30A9 ASF1A HTATIP2 NCOR1 COPZ1 BRD8 NDUFB6 CBFB EIF2S1 SETX UBR7 LY75 NUP42 MRPS18B MOB1A CHMP5 CACYBP ARV1 CTCF PDCD2L TOMM5 GTF2H3 HDAC2 TMEM69 XPA CCDC127 HADH AGPS ARHGAP15 PSMB7 AK3 COX11 WASHC5 UBE2J2 EXOC5 DGUOK RBX1 XPO1 SERBP1 PAPOLA METTL13 AP4E1 SLC25A46 URI1 NFYC ACTL6A EIF2AK2 PDHB HNRNPH3 ITPA TRAPPC11 RFC2 SAXO6 FTSJ3 FAIM ACADM PDCD10 SRI CSNK2A1 ARL1 HPS5 FAM220A HNRNPA3 PLRG1 GTF3C2 RITA1 RTF2 SKA2 RPA3 VPS37A SEC22B HNRNPC MTCH2 TOX4
Column: 41598_2022_21546_MOESM1_ESM.xlsx-Sheet1-Unnamed_1
Caption: Supplementary Information

Paper: PMC9587039
